Paper: PMC9297641 (part 71 of 92)
Source: Rummagene, which extracts columns of genes from supplementary tables. Genes are given as human symbols even where the study used another organism, and not in the table's order.

Column: 12920_2022_1306_MOESM3_ESM.xlsx-GO_gene_sets_used_in_the_GSEA-Unnamed_215
Caption: Additional file 3. GO and KEGG gene sets used in the GSEA
Genes (539): IFT80, PPM1F, PRKCD, IRF5, NHERF1, STARD8, PLCD1, PAWR, RORA, NME4, NANS, BBS4, GJB1, HERC1, ABHD4, ALMS1, CTDP1, CDKN2A, RFC2, RREB1, ACSL4, EXT1, FBXO38, PEX1, FANCG, PLRG1, SAMD9, PRKAR1B, DEK, NFE2L2, SPTA1, MAPKAP1, HSD3B7, CUL1, ACTL6A, OR2A1, BTRC, TTLL4, FBXL4, LAMB2, PTPRJ, NCOR2, CARD9, SQLE, SPRY4, PIGT, PRPF3, FLII, ANTXR1, CD36, FANCC, FZD5, PTPRO, SPTB, POGZ, PTPN11, THBS1, MAP3K7, PTK2, TSPAN6, SEMA7A, POR, SUDS3, TM7SF3, MFN2, ACTN2, MYO9A, MECP2, SRD5A1, ATM, ITGA6, SLC17A5, RPL30, ERCC2, SON, SF3B5, RPL18A, TNFRSF18, ANKH, STK24, BMP2, EFNB1, SDHD, RPL27, HDAC4, PSMD10, TRADD, MYOM1, PFKL, GMFG, PIGN, OGT, PHACTR4, ARRB2, MATR3, SCTR, KREMEN2, LARP7, ARID1B, GATAD2B, KIF15, CACNA1D, ITCH, SMPD2, NR1D1, TCF7L2, GPR148, RAP1A, IPO9, MRPL30, DUSP6, ASGR1, RARA, RAPSN, PLAG1, CEP57, KIF11, BCR, ACAT1, MYH10, NKAP, SOCS2, SCN4B, ECEL1, PPFIA3, LYN, COL11A2, CCL28, IL12A, LIPT1, GKAP1, CRBN, LCP1, CYB5R4, VPS37B, ARHGEF5, TRIP13, KCNK9, FZD6, PSMA7, UBB, NIPBL, EEF1A2, SDHB, AURKA, ACD, QTRT1, NR1H4, AZU1, RELA, COL11A1, AVP, INS, TK2, KLHL22, SDHA, S100A2, FADD, SMPD1, PML, LIMS2, SMPD3, LDLRAP1, PEX19, NXN, PDK1, ATP2B4, NOTCH1, ZNF217, MDK, COLQ, TRRAP, RNGTT, BRIP1, PDE1C, CAMK2B, VEGFA, ROCK2, PPP2R5B, PYGM, SHH, SOD1, RGN, CRTAM, PHYH, SGCG, MMP28, BECN1, LGALS3, RAB34, RET, ITM2B, DKC1, KCNA1, CRYBA4, SYT5, CYFIP2, RNF103, SH3BP2, RPS6KA1, NIP7, NRCAM, ACTN4, WAS, LUC7L, SYNGR1, PRKCI, MYEF2, ATP1A1, CHST3, OR2T35, RAC1, ZMPSTE24, HLA-B, RIOK2, SPP1, PRNP, TRPM4, PRAMEF6, CLCNKB, SF3B1, OXSR1, APTX, PTCH2, DHX35, PTPRC, CCDC47, RAN, SPAG9, SLC8A3, STAT5B, TTC19, PROK2, MCTP2, RAB3A, VCL, NDUFS8, MAPK13, PREP, PHIP, CAV3, NFKBIA, SIDT2, NUMA1, POLR2G, KRT1, PRKAR1A, ACO1, SERPINF1, DEPDC1B, DDX18, CDC25C, MAPK10, RPL22, S100A9, CTSF, NEDD9, THBD, CCDC28B, ISCA1, SP3, NLK, ATP6V0B, GALNS, CAPN3, PSMA4, PLEK, GPR174, UNC93B1, IL7R, RSPRY1, ERRFI1, LAX1, PLP1, TUBB3, UBE4A, ASH1L, MYADM, TIFAB, TOX, ACSM3, TBCE, LEF1, PSMA1, TEK, ATP2B1, FOXP3, ATCAY, TNFSF4, ATP6AP1, ADIPOQ, TCF4, BRCA2, CCL4, SEMA3E, TAP1, MAP2K2, ABCD4, PSEN1, PODXL, PIK3CA, NOTCH2, SEMA4C, USP8, SRC, OPRM1, NOG, EPS8L1, MSH2, COL5A1, CDK6, PTGS2, SLC9A3, HK1, PALM, TRPV4, NCOA4, MAN2A2, HCCS, OR10W1, TGM3, CDKL5, CALCB, DNMT3A, TSG101, XBP1, TRAF2, PDPK1, PDK3, SOX10, CAMK1G, MAPK3, SPOP, SPG21, OXCT1, MDH2, COG2, SBF1, LAMP1, PDE6G, DNAJB13, SLC9A2, SFTPD, STUB1, TGFA, SLC12A2, DKK1, STMN1, MMP21, MADD, NUDT9, BAP1, FCGR2A, PORCN, DYNC2H1, TOMM7, VANGL2, GTF2IRD1, TRIM14, VDR, TERT, CREB3L2, ATP2A1, BCL2L1, ERLIN2, TRIM2, TAF7, NCOR1, HYAL2, XYLB, SOCS1, C4A, CD3D, OPA1, STX11, RARB, SULT1A3, NCOA3, PLEKHA3, USP9X, MYOT, PIK3R2, MUC4, ANLN, SPA17, IVD, DMD, PICK1, GMPPB, PRKACB, VAMP8, CDC14B, GPC3, COL1A1, NCF1, PRKCA, SNCA, DACT1, TM9SF4, PIK3R1, NDRG4, SLC26A2, CEP290, KISS1R, CYP26B1, ACTL6B, PIK3CG, CAPN1, TRNT1, PIK3CD, ANAPC11, NPHS2, LEP, RUNX3, AFF4, TGM2, SLC4A8, FBN1, WDR1, KIF3B, ERCC3, TBP, AP3B2, TAF1, PSMA6, UBE2V2, GNA14, RPS24, ORM1, MTMR3, RPS27, INSR, CACNG8, NBEAL2, DGAT2, DNAJC19, PCSK5, IFT140, IGSF1, PROP1, SLC22A5, MYH11, RTKN, EIF2B1, RAD51C, PIGQ, DDX3X, SNAP25, UBE2G2, USP14, MYO5A, PDGFA, RFWD3, IFT20, BMPR2, TFAP2A, PTPN14, PSMB2, RRAS2, PTPN1, ERCC4, CDC73, SMARCE1, HRAS, RPL7, TAL1, CAV1, FTSJ1, WWOX, PLK1, SNAPC1, ARID2, PEX6, PRPF31, MRPL37, SULT1A2, TBX3, COG6, APC, PLAC8, MVK, WNK1, ALDH1A2, RAP1B, KRAS, FGFR3, SIL1, PLA2G3, VPS33A, MED12, TRAPPC4, UBE2E2, CD40LG, DYRK1A, CHMP5, TEC, NDUFV2, LRRC8E, AK2, KCNK3, DCPS, B4GALT6, PSMC2, SEMA4A, HTRA2, ATP1B3, DHRS4L2, DDX49, CDK5RAP3, PAK2, CCNK, EBF3, PPARA, SLC45A3, TNFRSF12A, SMAD4, RASA1, BTK, HSD17B6, RPS3, BMP1, SKIC8, ANP32A, NUP37, ARV1, FOS, NRP1, SLC25A20, GNG12, KLHL24, GUCA1B, TIAM1, ATP7A, CEP72, RAB9A, SLC16A3, ATP6V1B1, PYGL, MCFD2

Column: 12920_2022_1306_MOESM3_ESM.xlsx-GO_gene_sets_used_in_the_GSEA-Unnamed_216
Caption: Additional file 3. GO and KEGG gene sets used in the GSEA
Genes (540): NGLY1, MSH2, PHF21A, CSPP1, NDUFS1, OR1J1, HERC1, TGM1, RAC1, RNF113A, TEC, COL9A2, SGPL1, FLII, POLR2H, CLK4, ABCD4, ZBTB7B, ACTL6B, MAN2C1, RPL38, NUP133, PODXL, MTMR1, PML, RBM22, GABRD, CYP2R1, CLIP1, MAPK13, IFT122, PKD1, CPT2, MFSD8, MAP1A, UBB, UNC5C, LHX1, IARS2, PSPH, LRIG2, NEBL, ARPC1B, SOCS5, AKR1C3, ERCC3, SMO, TESK1, BAP1, CDC14A, PDE1A, CD276, EBPL, ACVR1, SLC25A1, MARVELD3, PEA15, RAF1, NPEPPS, LEPROT, RAI1, PFKM, MIF, RPS25, ABHD4, RGS2, TCF7, RSPO2, FREM2, ADIPOQ, PENK, EPB41L1, IL10, DSP, KLC2, DZIP1L, BECN1, LRRC8A, PUS3, UBE2G1, SREBF1, SPOP, RASA2, PRAMEF7, RPS6KA3, NUP155, CCND3, POU5F1, PRKCE, SOD1, PHIP, SPRY2, SGCB, SDHC, FAS, BMPR2, MASP1, CBFB, PLP1, PRKAR2A, SRC, COL12A1, TRPV2, SLC4A8, NUP153, SCD, BANK1, PEX6, CST7, RIMS2, RAC2, FANCA, SNAPC3, MEF2A, PSMB3, SERPINE1, SVIL, CAPNS1, PF4, COQ2, THBS1, MRPL49, ACADVL, PIGY, USP13, CASQ1, AP2S1, TUBB, ABCG1, SLC35C1, NIPBL, MOCS2, IFT80, TUBA8, BBS2, POU3F2, KLF5, WWOX, DPM3, SH2D1A, ZFP36L1, SMAD4, FANCE, PPFIA1, PVR, TGFB3, PAK3, VAPA, HGS, TWIST1, LAMA2, RAP1B, XPA, PKLR, PLAG1, RBM4B, LCP1, SPTBN1, GBA1, MAPK9, PEX16, CD38, PIP5K1A, GPAA1, MAD2L2, TAP2, PLCB1, GPRC5B, CCR2, GPC3, ANGEL2, MDM2, HNF4A, PFKFB2, SLC7A7, NLE1, TGFA, SV2A, SMPD2, RPL23A, ZNF410, OGT, HYAL2, ST8SIA4, SLC10A7, UGP2, SNRPE, WNT16, SCNM1, THRAP3, TBC1D3, RPL35A, PIK3CB, PORCN, TERT, MAPT, UBE2L3, SEMA3E, KCNMB1, PTPRS, P2RX7, CXCR4, ALDH3A2, PSMB1, HIC1, KMO, B4GALT5, PBK, SLC5A6, TSEN2, CCL5, PMCH, STX11, COL7A1, MRPL27, SMCHD1, HERPUD1, RGS4, CDK5RAP2, MYO9A, MVK, LRBA, PROP1, TBL1X, COG1, EBP, PTN, BAX, NOS1, RTTN, KCNA3, ARID1B, PPP1R15B, PPP1R11, CASZ1, RPS28, NOG, OR4C45, PRRT2, MAFB, PLCG1, WNT2, PRCP, SYK, OTUD5, SEMA4C, SLC9A3, DHDDS, PLAU, CAPN1, SDHD, EZH2, ATP2A2, MRPL51, MAG, IPO4, SAA1, RPS7, PRKCH, DACT1, PDK2, MYO1C, PLAA, ROCK1, MBTPS2, IDH3B, PTPN2, S100A11, ARHGAP11A, TARBP2, COL11A2, PSD2, INTS1, WNK3, RAB3IL1, FBXO31, PSAT1, RPL7A, TJP2, FARS2, PDPK1, AFF4, PARD3, NCOA1, RWDD1, PPFIBP1, TTLL7, SLIT2, RAN, PAX7, BCL11A, ASGR2, B4GALT2, PLA2G4C, ARG1, RERE, NFKBIL1, TGIF1, SYT12, NUP88, NFKBIB, NGFR, SAMD9L, TNF, ATP1A4, ETFB, PAFAH1B2, ZMPSTE24, SLC10A2, ZNF81, ATR, PANK1, CD3E, RPS27, SOX15, LCK, SLC26A2, NPC1, PSMD11, CALCR, FAM50A, UBC, PSMA2, PSMC2, SCN9A, GPR149, ACTN2, LMNB1, ARHGEF7, UCHL3, STX10, EFHD1, ADAM9, PRPS1, F11R, ATP7A, GNAS, TLN1, RREB1, RP1L1, BCR, LMOD3, PIK3R1, ALMS1, TBX18, SULT1A1, DDX6, COL4A4, FANCG, SPAST, FNBP1L, OR6N2, CEACAM1, ATAD1, CYP27B1, ZMYM4, TBCE, MAP2K2, ATRX, TAF15, RASSF2, CASP8, OXTR, LEP, MTUS1, TOE1, SMAD6, PYCR1, ITM2A, LMNA, TMEM108, PDK4, WDR4, ZFP36, S100P, PSAP, SPRY4, CD3D, SLC9A1, BAZ1B, BUB1B, GPR68, LPIN2, RBX1, BRIP1, MUC5AC, SNX1, NUP85, BCOR, EIF2AK2, SLPI, PLK1, REEP1, SPI1, MYSM1, KLHL12, SBF1, SURF1, ZNF341, STUB1, SORT1, P2RX3, RANBP2, PSMA5, SNCA, PXN, FBXO7, CLEC6A, STAG1, DBT, PSEN1, RPS27A, ALG14, NR3C1, KCNN4, FBXO44, ARHGAP15, RHOA, VPS13B, FLNB, USP34, BMP1, ACTN4, ETFA, VEGFA, DUSP6, ITPR3, PCDH19, BMP7, MAPK1, CAST, GLDC, RPL19, PTTG1, YIF1B, TUBA1A, BMP2K, TRIP11, THG1L, RP9, SIRT7, BRAF, RET, TAT, STAT1, TFPI, PEX14, FGFR3, RELA, SLC25A4, HAPLN2, ORM2, GNG8, ATP10A, PSMA7, TRIM37, MAP6D1, TRIAP1, OPRK1, NNMT, FOXF1, IDS, BCL10, SCARB1, PSEN2, TFR2, METTL3, THSD4, THAP7, IDH3A, TSC1, KLHL22, EXT2, TBX3, KSR1, BCL2, ERGIC1, MDH2, PSMC3, ACO1, PLXNA1, USP9Y, SEL1L, FOSL1, SARS2, PRKAR1B, SCN5A, KIT, NOTCH1, ARL13B, PMS2, FLI1, SF3B1, MNS1, SHANK3, ATP2B3, ACLY, BLK, SLC4A1, EIF2B4, MTX2, GDAP2, CALB1, SFPQ, PPM1F, PRKCD, CLCN4, RSU1, RNF168, TEX2, NDEL1, TPCN1, RAP2A, TRIM8, ATP6V1E2, NTRK1, IRS1, UBE3A, GORASP1, ELMO1, DEGS1, SMYD3, FZD7, SPHK1, PHYH, PRKACG, AKR1D1, CD247, PDGFB, PDGFD, PCDH12, PTPN1, RASIP1, CDC73, SHH, CLOCK, NPFFR1, MMP14, HPD, HMBOX1

Column: 12920_2022_1306_MOESM3_ESM.xlsx-GO_gene_sets_used_in_the_GSEA-Unnamed_217
Caption: Additional file 3. GO and KEGG gene sets used in the GSEA
Genes (531): VANGL1, RFC2, UVRAG, SSH3, PSMC3, SLC12A2, RERE, TTC19, DNAJC6, SP3, FIS1, ABCG1, WAC, HDAC4, FBXW7, SOCS1, CRTAM, CXCL9, CHD7, RIN2, SLC25A1, SREBF1, TIMM8A, PER1, RAF1, EIF2AK3, SLC25A12, MAP3K14, GLI3, KCNN1, BDNF, DYNLL1, BCORL1, KIF11, ADAM33, IL2RA, LEF1, H6PD, COX15, ENPP1, LCP2, WNK2, MALL, SNX3, STAT3, TAF9, CAMK2B, SHH, IFITM5, S100A8, DDX6, RELB, KMO, THBD, ZFYVE19, VWF, RPS13, PRKCI, PTEN, APOM, SOCS5, SNX25, GPAA1, TAX1BP1, GEMIN7, PFKL, TIE1, IL21, EXTL3, TAF1, CASP10, DES, RREB1, PEX14, NHERF1, MRPL30, AHR, ZC3HC1, ATP6V0B, ELN, MVK, RPL24, RAB3D, TRH, SNAPC4, ESR1, PHEX, NDUFA9, FANCA, PKP4, CLCN4, SNRPN, OVGP1, MED12, BMPR1A, ARID2, APTX, RTTN, ALG13, RIPK1, PPP2CA, COX7B, EHMT1, OTX2, RRM2B, MARCO, PLS1, CD40, RAP2B, ADNP, POLR2A, IFNGR1, ARSB, SMAD7, EFEMP2, TBX19, IFNG, CLCNKB, SALL2, XYLT1, TEK, CNGB1, NFE2, TNFAIP1, BAIAP2L2, DGAT1, RPS27, SORL1, BUB1, AAAS, FOXJ1, THBS3, PSMA3, FH, ACO2, NUP54, WNT3, PXN, TNFSF18, TERT, RPS6KA3, COL11A2, UTRN, TAOK1, LMO3, SPAG1, RASGRF1, MERTK, MAP3K7, TRIT1, HBB, RPL27, ATP6V0A1, CXCL16, CCAR1, TLK2, SNAP25, KALRN, CDK10, RNF6, CENPE, SNX1, CSNK2B, SMPD3, DDX41, SCN7A, ALG8, NPY2R, TSLP, NR1H4, CARD9, HPS4, CD302, PFKP, SEMA4A, PIGG, NTN1, NOS3, BGN, PRKAA1, UMOD, FIP1L1, PTPRQ, IL1RAPL1, MRPL35, CYP17A1, KPTN, CD74, ACADVL, TFAP2A, ROCK2, CBS, FIGNL1, FAS, PRKDC, FANCF, CDS2, PSMD12, ACSL5, PRKAR2A, XYLT2, BRIP1, PKD1L1, STYX, MGAM, ABCB1, ALKBH1, MTMR14, PREX1, ZMYM3, RPS6KB1, OR5K4, XBP1, MYOC, ADCY6, NTSR1, TMEM67, DACT1, SRD5A1, MYH7, OXR1, ATP2B1, PRSS12, PPP3CA, EXOC4, CEP57, SRP68, DOCK8, DHX57, SHANK3, ARID1B, NR1D1, SLC23A2, LBR, HS6ST1, PSMB2, COG1, CASP3, VPS35, TGFB3, COL6A2, NFE2L1, TRRAP, RXRA, SMARCE1, CD3D, KCNA6, TRMT1, LRRK1, PLCG1, PPOX, PTPN3, DUSP16, DLGAP2, CEP290, ATPAF2, BAG3, CCBE1, ACTG1, ZC3H12A, POR, TNPO3, PAFAH1B3, HSPB3, RSPRY1, PRKCE, ATP1B1, MAFB, HPGD, PRAM1, SH2D1A, P2RX4, SIN3A, PSMA6, SCEL, SULT1A3, GPR143, ATP7B, RPL21, PANX2, EBP, KCNK15, FOXP3, TRIO, KLF4, RPL8, MAN2B1, SNCA, ADK, POU5F1, TGFB1, PEX5, NSUN3, YTHDF2, ACVR1, REN, CALM2, STAMBP, TGFBR2, HERC1, HPS6, PTPN2, LMBRD1, LIF, COLQ, PSMC4, CALM3, USH1G, HIRA, MAP2K7, OPRM1, OGT, PDE9A, IL10, IFT122, SRP9, DPM1, MVD, BMP5, PRDM6, SLC10A2, PSMB4, MAPK3, NEDD4L, STAU1, SPTBN2, TRPT1, PER3, VGF, SMARCA2, KCNN3, C6orf120, THRAP3, CD9, NTRK2, DZIP1L, PRKACB, BICD1, KIF15, CD79A, PMCH, LMNA, RAC2, WDR20, VPS13C, PRDM8, FZD8, TBX3, HMGA2, MPPE1, PDE2A, CTBP1, COX4I1, S100A10, PPARG, P2RX1, REEP1, RANBP1, GALK1, CAPNS1, PRKAR2B, FZD5, MAPK11, PDGFRA, ANGPTL4, PDGFB, ZBTB7A, YWHAB, MUC6, BLM, NFKBIL1, NOTCH2, OFD1, PIK3R2, PINX1, BSCL2, ETFA, DVL3, CSPP1, NKAP, ATR, PPP1CA, IREB2, PNPT1, SAMD9, ABCB11, NFKBIZ, NOS1, PIK3C2A, SAP30, MEF2C, MAF, PF4V1, CTSK, PDPK1, DLG3, PLXNB1, ATG5, RAB5A, ARHGEF11, RAB4A, SON, FOXJ2, COL9A1, NIPBL, TPM3, NIN, AP1G2, SULT2B1, FXYD7, TMOD1, DDX59, LRSAM1, CYP4F12, SMARCD3, METTL3, NDUFS4, CPNE6, PPP1R9B, EMG1, ANLN, NR2E1, ZMPSTE24, TRIP13, RBM10, DHX16, RHOB, MYH3, RRAS, MAP1B, ACTN4, HINT2, PRKAR1A, WNK1, FTO, PSEN1, PMS1, CYB5A, OR2G3, RPL13, HADHA, BTK, S100A12, DNAJC10, RAB23, DOCK7, DHX38, RAB27A, SPHK2, MAP1A, TNFAIP3, LDLR, AZGP1, BCOR, PKD2, ASAH1, SCNN1G, ACBD3, PALM, LMNB1, CCL2, SLC4A1, CYP1B1, CRB1, OR6V1, RNF40, MSR1, JOSD1, USP9X, DARS2, TOMM20, MYC, IFT20, CUL7, CASP1, IKBKG, VEGFB, TRIM71, NUP93, SPPL2B, MCF2, CEACAM1, SKI, TSC2, PTCH2, CCL7, CYP26B1, MYO9A, COL4A3, NUP37, FSCN1, PIF1, PSMB1, VDAC1, CALM1, RIMS2, OR51E2, CCDC47, POLR2I, FTSJ1, CCNJ, UBE2N, STAT2, DYRK1B, PNKD, ATM, BPGM, MRPL48, SLMAP, NOX4, MAN2A1, TNFRSF13B, GPR65, TLR2, RPS3, JPH4, CD36, TAPBP, NOG, COG4, WNT16, RRAS2, PLXNA2, CD46, MTMR3, CD3G, TLR9, OTUB1, GHRL, UBE2G2, EEF1A2

Column: 12920_2022_1306_MOESM3_ESM.xlsx-GO_gene_sets_used_in_the_GSEA-Unnamed_218
Caption: Additional file 3. GO and KEGG gene sets used in the GSEA
Genes (538): SPRY4, ICOS, CNOT12, PARS2, ARID2, METTL3, FXYD2, RPS26, VHL, BCAR3, TNKS, ALG9, PRKAR2B, ARSB, ABCE1, DOCK6, PTTG1IP, CSF1R, RPS4X, PPM1F, MYBPC3, EIF4ENIF1, MAP2K2, NUP54, CROCC, BCL3, GOSR2, MAPK7, LEP, PRG4, SLC45A1, DIXDC1, THBS1, CAT, RB1, ASCL1, TESK1, AP1M1, MAP1B, MMAB, CNOT3, ADAR, LMNB1, TESC, PACS2, CAV1, ABCF3, PRKDC, MUC16, ABCB11, CLDN18, VAMP8, ATP6V0D1, CLCNKB, RYK, PAK1, SEC23B, KCND3, SPG7, PDGFB, RAB13, MAPK1, RARG, HYAL2, NPC1, EIF2S2, SCP2, SNRPN, MYH9, RNASEH2A, SULT2B1, AFF4, TFAP4, KIF1B, RETN, SLC25A12, PYGL, TTC19, SPARC, CTNNB1, WNT7A, ATR, CUL4B, VGF, SLC30A9, ERCC5, BNIP1, ERCC4, LARP7, LPIN3, RGPD2, IL2RA, NOS3, ARHGAP25, FANCE, RIN2, TFB2M, UBE2H, TNFAIP3, SCO2, ARV1, DNAJB13, ATP1B2, ZMYM6, PSMA7, FZD9, BUB1B, PDE6A, PDE4A, IRS2, PYCR1, CHRNA10, POLR3D, CDH2, OFD1, IKBKG, CD14, P2RX3, COPS2, SNTA1, NUP107, AHDC1, TCL1A, ARRB2, RPL27, RELN, CCBE1, ATP7A, FBN1, ASXL1, PIK3R1, ATP2B1, MVP, ACTG1, OR2A1, GBF1, TRIP12, AHI1, PSMC4, UBE2V1, TPRKB, FANCA, NSUN2, ATP6V1G2, TCF4, VCAM1, ITGA2B, NRAS, XYLT2, SEMA3F, HAVCR2, PHGDH, BMPR1A, STX16, GPAA1, GJB1, MAPT, MAPKAPK3, MAP2, GTPBP1, KLHL3, JAG1, PINK1, ATP6V0A2, BCLAF1, DGUOK, CD244, PARP9, UBE2O, PTP4A1, FANCB, CLSTN3, NOTCH2, ALG12, LAIR1, CLIP1, PSMB3, TCTA, CPNE1, IL1RAPL1, OSM, TAF7, ZBTB24, PSMC5, IL33R, TBX15, OPA3, RYR2, USP15, UBE2T, MECR, DHX29, LDB1, PRKAB1, SOX4, CCL8, NGRN, BBS7, AACS, APEX1, PIK3CA, TNFAIP6, PRMT7, STX7, MTMR2, THBS4, CCNH, COLQ, NLK, ONECUT2, PSEN2, PLAA, SMC3, TEX2, NEFM, TGFBR2, HYOU1, SDHC, SBDS, RB1CC1, CD3G, RAC3, RPL22, MTX2, VPS11, GDAP1, BRSK2, NOS1, SATB2, CASP3, LIN7B, PHF5A, MAPRE2, BTK, SPN, NCOA5, MAPKAPK5, BAP1, SLC35C1, MBNL3, NIPBL, YIPF1, SLC29A3, COQ9, PAFAH2, PIK3CD, EXT1, DOCK7, RPS28, MBD2, PSEN1, KCNB1, ABCC9, ATP6V1B1, TERT, PLXND1, RBM28, PDZK1, RLBP1, SKI, PLXNB1, SP1, OR5V1, DPM2, FZD6, PLCG2, MAK, IL33, CCL5, RPL35, SLC43A1, PSMA4, TMEM38A, CYP26B1, SRC, STAR, CTDP1, PSMB5, PPP1CA, RNPC3, FXYD6, SLC11A1, BST2, MRPL27, ATF7IP, GABRD, TASP1, SRD5A2, KCNJ10, KIF3B, PRKAG2, FBXW5, EXO1, RPS7, PRRT2, GPC3, REN, NFKB2, TMSB4X, HLA-DQB1, LCAT, PLOD1, PLXNA1, CNOT2, PDE1B, C19orf12, CCL3L3, HTR1A, SPTBN5, TIA1, ANXA8, EGFL7, SON, ATP8B1, TAF10, DUSP22, WWOX, CBLB, CYP27B1, AKAP12, TRIM8, SHOX2, ZNF395, CC2D1A, ATP2B4, SEMA4A, LYAR, MTFMT, RDX, NF1, SEMG1, EBP, RPL26, EXOSC3, GTF2IRD1, RABIF, RPS29, PRKAR1B, SREBF2, KIF22, CELSR1, AZU1, BDKRB2, TM7SF2, RELB, SIL1, MVD, SPINK5, PLA2G6, YWHAE, SS18, YEATS4, SPTBN2, PF4, SSH1, TMEM127, VMAC, LAMA2, RIPK2, RAB18, TGFB3, P2RX7, SAMD9L, KLHL15, NFKB1, HDAC4, GATA2, MKKS, CD36, PDGFRB, BCAP31, ATP6V0B, CD74, HERC1, TMEM70, TP53, SCN9A, ITGB1BP1, MYOC, LZTFL1, MAN2B1, MTMR1, CALR, SSH2, AHNAK, LGALS1, RYR1, CASK, BMPR2, RHEB, S100A9, S100P, SRP14, FCGR2C, RAB3A, GPR68, ARPC5L, MNS1, SAA1, NR1H4, PPBP, XRCC4, RIT1, PBX4, RARA, TBL1XR1, ALDOB, SMARCD1, PIAS4, RPL35A, PDK3, NPPC, RPL23, BGLAP, VIP, POU4F1, CAPN3, RAB11A, SPINT1, PTN, RERE, ANKZF1, UGP2, MCL1, CLCN4, SPRED3, SNX2, LEPR, ADA, ITGA3, INTS1, ALG13, ZBTB20, PHC3, BCL2, ITGA2, MX1, CALM2, VAV1, ARHGEF17, ACTL6B, SYTL1, RTN4R, IVD, TFG, AP3B1, CLIC2, DUSP6, ALDH4A1, WNT1, PYGO2, SLC6A9, TF, CASP10, PLEKHO1, PTPN11, CFLAR, PDGFA, SMO, AXIN2, VCP, DNAJC3, ISL1, TNFRSF19, SS18L2, RIOK1, PDGFRA, ODF2, TLR4, PEX12, ATP2A3, JMJD1C, SLC23A1, ESR2, MPP1, PSMB2, PCSK6, MMP2, RPL38, AQP10, NUP214, CDC34, MATR3, PSAP, CLOCK, PSMD13, REST, NR4A2, SCARB1, MST1, GEMIN6, NDUFA13, SASS6, B3GALT6, STUB1, DDX6, MEF2D, PRKAG3, PLS3, FANCL, TLR9, RPL9, TFRC, IL11RA, DNAJC19, TIMP1, ANAPC1, PPP1CB, AURKA, MEF2C, ASAH1, PGAM1, SLC23A2, PTEN, PIGN, MAP6D1, PER2, MARK4, PKD1, LIMK1, LTBP4, SLC12A4, IDH3A, SLC7A10, PRKCD, MAP2K6, FANCF, BAZ1B, TGFBR1, SAP130, KCNQ2, HAP1, ANTXR1, TERF2IP, VPS33B, PDXP, SF3A2, PTPN4

Column: 12920_2022_1306_MOESM3_ESM.xlsx-GO_gene_sets_used_in_the_GSEA-Unnamed_219
Caption: Additional file 3. GO and KEGG gene sets used in the GSEA
Genes (524): CDK5R1, TREM2, DDX49, HBB, PLAG1, HCFC1, SPINK6, TFAP2A, PRKAB2, SFMBT1, PTPRJ, SLC29A3, RFC2, XRCC2, CAPN3, HYCC1, SRD5A2, SLC25A19, POMT2, CDC42, PTPN6, TBK1, VAC14, SOX7, ITM2B, PFDN5, EZH2, LEF1, POLR1A, PEX6, ACLY, ITSN1, CDK5RAP3, TIFAB, SHANK3, TRMT1, SUOX, TBC1D3, TRAF2, CA4, IREB2, LITAF, RGS6, CUL4B, ACTR8, EHHADH, RAC1, RIT1, IQCB1, POLR3A, PTPRF, PRKCD, POLR2J, ARL3, MID2, PARN, FKRP, PLAGL1, PDIA4, APOL1, HADHA, PLA2G6, CUL4A, ACTA2, IRS4, CCL2, BCL2, DHX38, LEPR, CCL13, ERCC1, PRKCI, ADSL, BBS1, GLRX5, RAB11FIP3, ALKBH5, NSD1, TRIB3, RUVBL1, NEK1, PSMB9, GIPC1, NTN1, SMARCC1, COL11A1, CBLL1, JMJD1C, CLCN4, PKD2, RALGDS, GATA2, NFATC1, CDK5RAP2, SRC, ZC3H10, RFX3, TTR, GRN, ZBTB7B, CEBPE, POLE, WARS2, PSEN1, IARS2, PPP2R3C, RUFY2, CLDN1, RIMS2, NUP85, WNT2, NOM1, DKC1, UBE2L3, OR2B2, ATN1, RPL12, CPSF1, CILP, KCND1, PRDX2, ENTPD1, EIF4G1, NFYA, SEMA5A, TBC1D2, TNIP2, ABCC9, RB1, FXYD2, PDPK1, ATP8A2, PORCN, SH2B1, BCKDHA, TWIST1, LINS1, SNRPN, PRKCG, NMNAT1, PRKACB, REST, SNX1, PLOD1, CALM3, TIA1, ALKBH4, P2RY1, WFS1, SDHD, RNF135, CDC14B, RGS1, ABCC6, MFAP4, MRPS17, RBBP8, PDXP, MATR3, TIAM1, NUP107, COG4, AEBP1, RPS15, SREBF1, CD55, WDR75, SESN2, SLC2A9, NPM1, MPPE1, PPP2R5D, STYX, SCGB3A1, NEDD4L, VPS53, GALNT2, ZNF341, PDGFRA, TIMP2, NPPA, TNFRSF1A, RPL23A, VIL1, CHST3, DPM1, SLC35A2, IL12A, OSBPL2, NPEPPS, MICAL2, ADCY6, PSMB4, SRF, UCN, NEDD4, SOX15, PFAS, PLCE1, LFNG, XPR1, ATM, TEX264, ALDH1A2, LAMA3, SLC12A2, KYNU, CLEC3B, MELK, KLF4, SNPH, SMPD1, MSH2, CNDP2, SUMO3, KCNQ3, TRPC7, PSME1, BCL3, B4GALT1, BAP1, VCAM1, SPATA6, MAPRE2, MEF2C, SUZ12, RAI1, MORC2, DZIP1L, CALM1, IFNG, PSMC6, SRY, CLDN5, AK1, KCNN3, SMARCD3, SERPING1, AP3B1, LIMK2, BAG3, ENY2, HDAC9, MRAP, SERPINE1, USP5, KIF23, SLC44A4, SLC27A1, HERPUD2, SIRT6, MID1, OR1J1, LARP7, MS4A3, PSMF1, SDHC, RHOF, RPS6KA1, LRRC8A, THADA, PPP2CB, NFIX, MAP2K3, PLEKHF1, CANT1, NDE1, PNPLA8, TBX3, BCL6, PDHA1, CCNB1, ETFB, FAM20A, RPL27, PTP4A1, NOS3, RPL24, CBS, FOXH1, HIP1R, PODXL, MAP2, SEH1L, TARBP2, LUC7L2, GNB5, FANCB, KCNAB2, WNT7A, AAAS, TGFB1, CDK10, EBF3, PIGV, ECSIT, HK1, SCN10A, BIRC3, CLDN16, S100A12, RBM28, NCOA1, SLC13A1, ATRX, TLR4, RPS6KA3, DTNBP1, AKR1C3, NR1H4, HERC1, EEF2, C1QBP, ATP6V0A1, AFF4, USP18, CAMK4, PF4V1, NRGN, ZMAT5, KIF14, CD28, TBC1D13, PELO, RCC2, POLA1, TNKS2, SRP19, MMP2, PSMB6, MKKS, PDK1, MADD, MANBA, GLI3, TBX18, SCN1B, CRIPT, RYR1, RHOG, COL17A1, SKI, NCK2, ARK2C, ACTG1, TIMP1, DNAJC13, SLC19A1, MAD2L2, PTPRC, MAP4K2, ITGB1BP1, PRKAR2A, OPA1, POM121, TNFSF18, SMARCB1, PIK3R2, PHKA1, MAPK3, BCL11B, FGF17, FGD6, RERE, CCDC28B, SLC39A13, PHIP, GATA1, SLC23A1, ALKBH8, CSNK2B, PLEKHN1, DNAJA3, RASA2, NKRF, ABCB4, EBP, ABHD12, LMAN1, PSMB1, KCNK10, SQLE, NDUFS7, USP3, PLSCR1, VPS13D, MYOD1, PPARG, MAPT, NDUFS1, OR11H12, TNFSF14, PIK3R1, TPR, ACTN4, CD44, SPTBN1, IFNGR1, ALG13, ABCC1, DYRK1A, CALCA, EFHD2, RAD51, HYAL2, SUCLG1, SDCBP, CES2, SNTB1, MCC, SERPINA1, ATP7B, COL9A3, TNR, RPL15, INPP5E, DLD, ACOT1, AVP, CEACAM1, DUSP26, TP53I13, PKN1, TLE6, BTRC, MYBPH, HIRA, ZYX, SATB2, TMEM9B, ALG1, DPM2, ACAT1, RAF1, BCAM, COPA, PSMB3, STAG2, CD4, FZD1, ATG12, BID, SNCA, PGAM2, PPP1R1B, TBX15, ATP2A1, B2M, KRT9, NLE1, DDX6, CNOT1, CACNA1B, MX2, PPP1R2, MRPS33, P2RX4, BPI, HSD11B1, PLXDC1, IRF2BP2, PSD, PSMA5, CHCHD3, CCL19, PMAIP1, PDE4B, STK11, WNK1, NIPBL, SEMA4A, PSMC5, STC1, RRAGC, NMB, RAB11A, PRKCZ, CASP3, PIGC, CAV1, SLC11A2, TAF11, NEUROD2, ZFYVE1, NPR1, NLGN3, MYH3, SH2D4A, COL2A1, MEIS2, WDR44, STAR, SNX3, CD81, SPP1, MPL, TCF20, YWHAG, OTX2, ANKRD11, BDNF, PIGQ, BCR, KCNN4, OR51E2, SLC30A10, TGFA, PLP1, RAD18, TCN2, SH3GLB1, FXYD5, SAMD9, OXCT1, FGFRL1, SRGAP3, INSR, ZBTB7A, CCNK, CDS2, SRI, TMEM127, NEFH, CDKN2C

Column: 12920_2022_1306_MOESM3_ESM.xlsx-GO_gene_sets_used_in_the_GSEA-Unnamed_220
Caption: Additional file 3. GO and KEGG gene sets used in the GSEA
Genes (529): ABCB11, TCIRG1, GYPC, GLYCTK, NUP54, RANBP1, SCN3A, CCNB1, RPS7, PDK2, ZC3H10, RSPRY1, PDE1B, ERCC5, CDK10, PRKCA, DUOX1, SLIT2, DST, USP9X, XRCC5, FLII, SLC30A3, BMAL1, PRKAR1A, TPRKB, SERPINE2, CAPG, PPM1D, SLC12A4, LEP, HOMER3, PRPH, RBMX2, C1QA, CARD11, CDKN2C, PLA2G4A, SEMA5B, COASY, SIX4, MAS1, SIRT7, HGS, PRKACB, SHH, CD79A, YTHDF1, AGTPBP1, BCL6, PML, RNF20, HIRA, TNFSF9, NLRP3, SYCP3, MARK1, CLCN4, PPIA, PSMC6, PRKCZ, TFE3, TGFB1, ZNF81, CDH2, NAGA, NEFL, CYP17A1, KIF5A, PIGT, NDUFA11, ATP2B1, TNFRSF13B, MYH9, TAF6, GPR142, PSMB9, RAB11A, RNF125, RFWD3, PRKACA, LY75, SET, FTSJ1, GCDH, HLA-A, ITM2A, CFC1, BNIP1, HM13, SLC4A4, ZBTB16, MAPT, ESR1, TLR2, MICB, OGT, HPS1, ESR2, DNMT3A, LAMP1, WAS, DCHS1, MKKS, RWDD1, PF4, RGN, PSEN1, ANKRD11, SORL1, RGS2, COPB2, TNF, VANGL2, TMEM59, ANXA9, MRAS, ADAM17, DAG1, ZNF148, PSMF1, CDH1, CD46, PPP1R3E, SFPQ, CNGB1, WNT1, NUDT15, KRIT1, ACVR1, TBCD, CDC73, PROC, CORO1B, RAC2, PDE4C, ACAD9, HDAC3, SVIL, RYR2, BSCL2, ULK1, ATP6V1A, CEP135, LMNA, ATIC, NR1D1, CD74, ST14, CCND1, KRTAP1-5, GATAD2B, RAD51C, CLDN1, ABCB4, NSUN2, NUP153, SIN3A, SATB2, DDX31, CASP1, JPH2, CENPF, TMEM70, PLOD3, WNK1, LGALS8, TRIM21, MCTP2, NEUROG2, MAP3K5, WDFY3, VPS13B, ZC3H14, UBE2N, SCYL2, ITPR3, YWHAH, APBA3, SULT1E1, DPM2, ATP13A1, RPL18, FBXO11, FBN1, RAD21, TGFB3, CDC42SE1, EFTUD2, IQSEC1, PRKCD, AGPAT2, ASCC1, POLR3A, NRAS, SLC22A4, LIPT1, PPIB, SLC25A37, PRKAA1, ZC3HAV1, NIN, MYH11, RBBP7, PSMB10, CCL21, NUMA1, SRC, IMPG2, FANCF, FLNB, OPRD1, TRIP11, CABP4, ACTG1, FAM20A, TALDO1, SNRPB, KIF11, XBP1, UROS, S100A13, IFT20, OR4M1, MBTPS2, OMG, IL2RA, MAP2K1, GMPS, F5, HMGA2, ANKRD27, P2RX5, MYOCD, MYADM, PDHB, CD1D, DDR1, BUB1, TMOD1, ERBB3, NLGN3, BMP2, GUF1, PEX19, MDM4, DDX6, OXR1, UBE2B, NTRK1, P2RY2, EDEM1, TUBB3, BTD, GMCL1, TLN1, TAOK2, IL1RAPL1, TIMP2, HNF4A, ALG9, CAV1, ARL6IP6, SRP54, NCOA3, RAC1, SON, TPP2, CHD7, ARSA, MYH7, LMOD3, NPPC, RBM8A, ARHGAP9, PRPF38A, CASP8, AP3B1, KCND3, PHKA2, TNFAIP3, PDYN, ZNF703, PLEKHA3, FIGNL1, PSME2, UBE2O, RPL24, CAV3, GUSB, RFC2, VEGFA, RFXANK, TRADD, PANX2, WFS1, DDIT4, RNF135, SNAP23, TRAF3, NEUROD2, WNT7B, CLN3, PSMA6, PLXND1, PSAP, MCM5, ECEL1, TAF1, NIPBL, PSMB5, STATH, ATP6AP2, NEK1, RNF113A, NXN, GP6, NANS, TPM3, CCL5, MEIS3, SHANK3, WNT7A, RPL35A, GNAS, CSPP1, EFHC2, SMPD1, ZC3H12A, S100A9, TSFM, ATP1B3, LRP1, PAK1, SCT, SMO, POP1, HUWE1, TRPC5, RBX1, KCNK10, NSUN3, CEP290, WDR45, SLC14A1, MRPS17, RYR1, DUSP6, RET, SEMA3E, DPP9, TNFRSF1B, CALD1, CLIC6, NAGLU, SIRT6, SNTB2, LDB2, PIK3R2, PXK, CASK, FOXP3, PSMB7, PLN, SAXO6, GDPD3, TWIST1, PAFAH1B1, ATRX, COL1A1, KCNK9, STAR, SPHK1, TAL1, PSMB2, DHDDS, SP100, RYK, SPTBN2, PDGFRB, NFATC3, DLAT, ETFB, ATP7A, NR1H4, INSR, CD151, SLC7A7, CCT6A, C1QBP, HEXB, MAP1A, RPL30, NXT2, SCARF1, CRB2, PIK3CA, PRNP, NFYB, AVPR1A, EPC1, ERCC3, ECE1, DNM2, VAV1, CD5, PSMD1, ZFYVE26, BRCA2, LTBP3, FGF18, STYXL1, TRMT1, HSD11B2, BAG3, NUMB, FBXL4, PTPN11, CLCN7, MLH1, CXCR4, SNCA, TP53, RAF1, RIMS3, PFN1, SLC12A6, TRAF7, LRRC59, NPY1R, KLHL3, TESK1, CIITA, TM9SF4, TCOF1, TRIP13, RIT1, SCNN1A, GDF15, PBK, NDE1, ABCD3, STAC, CD9, CCBE1, NPPA, BCL2L14, B4GALT7, MFAP5, RORA, TEAD1, SNX2, RPS6KA3, STAT6, GNA14, PNPLA2, TSPO, FGF17, PTPN7, NDFIP1, DDX21, CCL14, KREMEN1, NEFH, PDE6D, DYRK1A, PSMB4, GPR137, PLAGL1, AP3D1, TUBGCP6, GNPTAB, PARN, SP1, SMAD4, STXBP3, BAALC, BAZ1B, OXTR, NR2E1, NDFIP2, SDCBP, ACAT1, NSF, CEP57, SHC1, PKN1, ELOVL1, FBXO38, PPP1R9B, CAMK2D, TPCN1, NUP188, OFD1, SKIL, CBL, FANCA, SH3GL1, MAGEL2, ARID1A, MST1, ZDHHC9, CUL3, PKHD1, ARL2, RPS29, STUB1, COX7B, POLR2K, RPS27, CCDC28B, COL2A1, NOL3, RAB11FIP3, PGD, TFR2, SNAP29, GAL, HIP1R, RUNX1, SCARB2, CDC14A, TNFRSF12A, UTP15, NOTCH1, DKK1, ABCD1, IFT122, BBS2

Column: 12920_2022_1306_MOESM3_ESM.xlsx-GO_gene_sets_used_in_the_GSEA-Unnamed_221
Caption: Additional file 3. GO and KEGG gene sets used in the GSEA
Genes (518): TOE1, RP1L1, CPNE6, PIN1, ST14, INSR, EEFSEC, SULT1A2, EP300, KCNA1, TRAF6, YTHDF2, PRPF31, PRKACB, KIF11, CAPZA1, MCFD2, IQGAP1, CD164, FIS1, WNT10B, MAP3K14, PSMD1, SMOC1, CAST, NUCKS1, PPP1R8, RB1, P2RY6, LRIG2, MCM4, THG1L, PRKCE, PFN1, WNK1, YES1, NEFL, COL9A3, STAT5B, RNF25, DACT1, FOXP1, SKI, GNS, PLXND1, NOL3, DNAJA3, PARS2, CHD7, ATM, PDE3B, POLA1, PSTPIP1, P2RX1, SRI, GRK1, SMAD6, RPS6KB1, NFKB1, TSC1, PF4V1, SLC16A3, NRCAM, MEIS3, TFAP4, CHMP4C, SHH, UBE2V1, NAV3, CLPP, NEK1, RECK, PTEN, CROCC, NPM1, SFTPC, CD74, TNKS, RFX5, PDE4D, PIK3CD, ASCL1, SNX4, ARID2, TESK1, SLC15A1, SOAT1, TTC19, CHST3, RUNX1, ACVR1B, RNF34, ARV1, SLC38A2, NSUN2, GPHN, NEK9, STYXL1, BBS4, YWHAH, LIPE, RAB22A, SCYL2, PER1, ABCC3, ATP6V0C, SLC26A2, HOMER2, MRPL48, TERT, TBX20, ACVR1, NRAS, MRPS28, BCL2, NCAPG2, FGF19, TLR4, RAD21, DOCK5, COL9A1, ATP2B3, MRPL35, PCSK4, PLXNA3, NEUROD2, QNG1, ZNRF3, RRM2B, DUOX1, DNM2, FOXH1, STAU1, OR13G1, PRKCA, EDA, SMAD4, CAV2, CDKN2C, CNOT3, MEF2C, DLX4, RPS27A, HESX1, MAF, SF3B1, DNAJC19, SUMF1, ITK, WNT5B, RALB, BAZ1B, PPARA, MAPK11, MAPK8IP3, DDA1, MFN2, BAG5, BMF, CAPN3, TNR, BIRC3, TRIP6, RSPRY1, PKD1, RAC3, MAN2B1, ARX, ZNF592, EHHADH, PPFIA1, REEP6, SFRP2, POLR3B, KIF15, GCM2, PGK1, ERCC6, DMAP1, PAK1, CDC16, KIT, CD9, KRTAP9-2, EBF3, PLEKHM1, MAGEL2, MYOCD, NUP37, PPM1A, PLA2G3, PTPN9, SLPI, CASP2, B2M, TWSG1, LPIN3, EXTL3, SCNN1B, MAP4K3, B4GALT7, BMX, CDK5RAP3, SERPING1, DOC2B, CCL19, TMSB4X, IRS2, BST2, MYO1E, TNXB, NDP, EIF5B, PSMB5, NIPBL, UMOD, KYNU, PPP1CA, NUP214, DUS1L, GATAD2B, GDAP1, PACS1, LTBP3, PMAIP1, DST, PSMD2, ERCC5, PHKG1, PPP3CA, PSMB3, CD6, UNC93B1, BRCA1, KIF7, ZFP36L1, BIN1, PRKAR2B, SPAG9, PIK3R3, TSPY2, SORL1, HCFC1, SPHK2, FZD5, TAF9, PSMA7, TAS1R3, NTRK2, TGFB1, ATR, NFE2L2, HSD17B1, ASCC1, B3GNT4, HERPUD1, PLK1, UBE2E2, TFR2, PIK3R1, OPA1, THBS4, INPP4B, EXOC8, BICD1, FANCG, PIWIL1, INPP5E, CCL16, MAPK1, ADSL, TNF, ACTL6B, ASXL2, SOD1, CP, CAV1, ENPP1, RPL19, PHB1, NR1H4, LIMA1, ATP6V1B1, ECE1, ETFA, BRF2, LYN, PIGY, CCL25, TBP, TP53, NAGS, KSR1, MRPS11, VGLL4, JPH2, CTNNBL1, YWHAZ, TGFBR2, CHST6, ATP6V1G2, RUNX2, RPL27A, DYRK1A, NUMBL, KCNK9, PNPT1, CDKN1C, PEX26, LMOD3, SCN4B, NUMB, RPS17, CAPN2, TMEM106B, HMGA2, RORC, RBM17, CD3E, MCF2, CANT1, SRF, SHROOM4, PTPRA, RGS3, ATP6AP1, DPAGT1, RYR1, SEMA5B, DNAJC6, RPL15, CCT5, RANBP2, POMT1, PSEN1, HAVCR2, STC1, ADIPOR2, SI, TLR9, MDM4, ACADVL, TBL1X, LRRC2, P2RX7, PTCH2, TBXA2R, DDX56, LAPTM5, MMP14, NOS1, PIK3CA, EXOSC3, LAMP2, SLC30A3, CPAP, RDH16, RRAS2, KCNK3, ABCC6, DPF2, GCDH, CPT2, PBK, KCNQ1, MC1R, ANGPTL4, BCAS3, SP3, ZBTB7B, LIF, TRIM11, NFYC, ANXA11, LGMN, AXIN1, ADAMTS10, MTSS1, TBC1D7, STX16, FEZ1, ARL6IP6, TST, CXXC4, TSEN2, PCDH18, MPL, PINX1, SLC39A4, SUZ12, IL23A, GPR141, TBX6, SNAP29, MAPK3, SERPIND1, POT1, PDGFB, AP3D1, CTBP1, SCN1B, SART3, FBLN5, HLA-DQA1, NOG, FBXL4, CDC42SE2, OPRK1, HPS6, CRLF1, ATP2B4, TOMM22, C1QBP, PSMB6, SEMG1, GALT, SPATA7, POU3F2, RPS3, GFRA4, MTX2, HCN1, BMP2, SGPL1, PSMB8, RBM15, USP2, RGN, CBR1, RPL26, SH3GL2, PTPN2, KHSRP, HRAS, TAS2R5, ATP7B, SMURF2, MIPEP, NIPA1, SP100, SDHD, SEMA7A, TNFRSF1B, NEK3, SPI1, PSMC1, SMAD3, POLR2L, TRRAP, SLC39A10, ARFGAP1, TRIO, MAP1B, SNAP23, TNFRSF8, WNT11, DAP3, CD40, PDK4, CDC42, PRKACA, PTN, THBS1, SLC13A1, AP2M1, COG2, DDX59, ANAPC1, DMPK, TNFRSF14, PSMD9, PRDM6, NDUFS8, LEF1, AHR, CUL2, MLH1, GOLGA7, KCNE1, SERPINF1, MYL1, NPR1, BACH2, MARK3, DLG3, SGCG, SMARCC2, GALK1, NBL1, NF1, EBP, PIGQ, IMPG2, PHF6, TRAF5, PLEKHA3, NAPA, CCL5, ATP2A2, WDR24, BRAF, ROM1, DMD, NANS, FANCF, TLR3, KRAS, SEMA3E, PTPRO, EIF2B4, GMNN, ATF3, NOTCH2, PTPN11, KIF5B, DUSP6, SVIL, RAF1
